Paper: PMC6698367
Gene lists read by software from the paper's tables and supplementary files (Rummagene). Names were converted to human gene symbols, whatever the organism studied; row order is not kept.

Column: v1.xml-Table_1-TLR
Genes (8): TLR9 TLR4 TLR7 TLR3 TLR8 TLR2 TLR5 TLR10
